Source: Rummagene, which extracts columns of genes from supplementary tables. Genes are given as human symbols even where the study used another organism, and not in the table's order.

Genes (44): LHX2 TACC2 LOXL1 PXDN CLN5 PTPRE ADAM28 TNFSF10 ZNF165 PTPRK TNNI2 UPP1 RAB11FIP1 LIMCH1 PLPP3 S100A7 IL10RA GULP1 KMO HCAR3 SLC26A2 OLR1 NUDT4 KLF4 S100A4 FGFR3 FABP7 RIPOR2 ADAM12 PDE6H COL11A1 SPON2 PLTP ABHD6 PMAIP1 BTG2 NUPR1 PCSK6 SERPINB2 RND3 FHOD3 TMEM45A LHFPL6 RGS2
Column: v1.xml-TABLE_2-Gene_symbol

Paper: PMC3064984
